Gene lists read by software from the paper's tables and supplementary files (Rummagene). Names were converted to human gene symbols, whatever the organism studied; row order is not kept.

Genes (647): TRIM35 CSNK1G1 STK17A CCDC43 HEMK2 ZNF552 ZNF574 SLC48A1 EPHA2 AFG2A GK5 DCBLD2 ITPRIP TNFSF18 IFT54 CYP24A1 NDUFAF8 CCDC9B STRN3 MESD ATP13A3 NUDT4 CCAR2 COMMD2 MRPL57 DDIT3 CHMP1B SDC1 CEBPG NHLRC2 EGR1 CDCA2 UQCC4 UBASH3B AMMECR1 BMP2K MINPP1 DDT TSG101 KLHL26 LY6E PEX14 NXT2 HMG20A ZNF792 TMEM41B PCBD1 MRPS34 HSPE1-MOB4 DUSP3 TMEM158 CDT1 MOB4 THOC7 CMTM3 COX7A2L HOXA7 HGH1 BLVRA RRM2 MICB ILRUN NKX1-2 NIP7 AFAP1 PLD6 CDA FPGT SSR2 CYSRT1 WDR82 MSANTD3-TMEFF1 TNFRSF6B SUV39H1 HYPK CST3 NOCT PHGDH KPNA4 ISCA2 SRSF1 RAPGEF5 MBNL2 IER2 MRTO4 CDC42EP4 SNRPC FAM167A FGF2 RHOBTB2 LAGE3 CD99 SSR3 DDX21 ARHGDIA ONECUT3 TUBE1 NFAT5 PROSER1 KIDINS220 FKRP RMI1 CASP7 ZNF613 CFAP418 BAG2 DDX18 SNAPIN SCN8A MXRA7 CMTM6 ETFRF1 PSPC1 MZT1 GTF2F2 HOXA9 MRPS2 CUEDC1 CAPN7 NUFIP2 ARL2BP TNPO3 GPN1 ZNF597 STEAP1 FSCN1 ARHGAP11A RAB5A VAPB PPM1A MIEN1 CSTA PHF5A TRIM68 SMAD4 FAF1 YDJC STOX1 TMEM65 EAPP HSDL2 ATP6V0E2 H2AC18 FNBP1 AIMP2 ARK2N ABRAXAS2 CWC22 GINS1 FZD5 ABHD15 RIMOC1 MAT2B NSFL1C ZNF558 PCK2 HIF1AN UPP1 H2BC5 LRRC8B TXNDC5 ARL4D SPRED1 E2F4 TMEM192 SKA1 VCF2 MRFAP1 THAP7 TYW3 MTX2 ZNF217 ZFR SLC25A5 ANAPC13 ANKRD54 DIPK1A GPR63 PRKX C1orf174 GSTCD ZFP90 UNG PHF19 ACTR1A SYT1 SIAH2 ZBTB3 TMT1B TMEM128 C1QTNF6 CBX5 SAR1A RPF1 BMP8B LMAN2L VAMP3 HNRNPA3 TSN SNTB2 VTI1B BPGM GADD45B RPS10-NUDT3 HSPA8 CNST NDUFB5 ENDOG VMA21 DLAT GNA13 EXT2 SPRYD7 FKBP9 MYO18A CCNG1 CSRNP1 THBS1 ZNF180 SOX4 ACBD3 CYP1A1 SMCO4 HDAC1 NUDT16 SNRNP27 SLC5A6 ATXN7L3B H2BC13 ENTPD6 DYNLT3 PURB ASH2L C21orf91 IRAK1BP1 DCK TAOK1 ADGRF1 LYSMD3 RIDA ADNP H2AX PIGW ACTR3 TAGLN2 DHRS4L2 RNF11 AUNIP E2F6 MVB12B MSRB1 THAP11 DCUN1D4 KRT81 HS1BP3 HECTD3 NHEJ1 NEMP1 ICOSLG PANO1 TREX1 LYSET PLEKHF1 TACO1 SAPCD1 VSIG10 ZNF107 ZNHIT6 ADIPOR1 KLHL8 SESN2 APEX2 KCNK1 CCDC137 NIFK ZBED1 FCF1 SMAD3 EMC8 RB1 TMEM185B PREPL THRAP3 TBC1D16 RAB11FIP2 DPH2 RABL3 INTS15 CIAO1 HRK SGMS1 RNGTT BTNL9 KGD4 FUCA1 PTMA VGLL4 GEN1 SUSD2 RAC1 METTL15 ZFX FANCG TP53RK MGAT1 TMEM263 NR2F1 CDRT4 ZNF618 MSN HIGD2A SBDS BRI3BP PSME3 RAC2 MAGEA2 NFE2L1 MRPL15 SLC25A38 ZNF273 CDR2 UBQLN4 CKAP2L REEP4 RPUSD4 PWWP3B ATP23 MOCS3 GXYLT1 AOC3 FBXO10 BLCAP TOMM6 HIP1 LRRC3 SLC7A5 ARHGAP33 TRIB3 LRRC8D SMDT1 ZBED3 FANCE DDHD1 VAMP8 BEX3 NDUFB8 OGFRL1 FAM20B SRSF3 EID1 TEN1 RTL10 GMFB ACADSB RNF217 TGFBR1 HS6ST1 ZWINT ZNF551 UBQLN2 GPRASP2 TST RAD54L2 PGAP1 THAP1 ANKRD40 ERLIN1 AMOTL1 BAK1 INTS5 PXMP2 SLC16A14 SOCS7 PPP2R2D TRAPPC6B TIPE1 CD83 ERLIN2 STOM GJB5 TRIR METTL14 LRRC59 ADAT3 SH3BP4 NAA15 MAK16 DYNC2I2 RPP38 TMEM177 SNX24 CSNK2A3 RUNX3 RNF5 RNPEP PAQR5 SCOC ZBTB7B NPTXR KRTAP2-3 SYS1 TERF1 EXOC8 TLCD1 HOXA11 SNAPC2 B4GALNT1 RAD51AP1 SLC25A6 MAL2 CDC40 BRF2 PHIP GOT1 MRPL14 REEP1 MTMR10 GLOD4 BET1 ATF4 TUSC2 TOMM20 DPH3 C1orf74 NCBP2 GTF3C6 UBE2B NALF2 FAM111A SFXN2 UBA2 CCN2 FEM1C TEAD1 SCAMP4 SSNA1 REEP5 TFRC MTMR6 SP6 SSH1 CCL26 RMP64 MARVELD3 COPS4 AGK VCL KIAA1143 TNFRSF10B SPECC1L CACUL1 GPD2 IRS1 ZNF251 ABITRAM TICAM1 ZMYM1 MRRF C11orf71 CALB2 BMAL2 CPT1B RAB10 SLC36A1 MIER1 NEU3 RNF2 CCN1 OSBPL11 ZNF784 MORC3 M6PR RRM2B ORC6 NUDT15 KHDRBS1 KDF1 RHOBTB3 RAB4A KRAS TSLIG3B PDF BCL2L12 WBP1 SLC1A5 CPTP FER TSEN15 NUDT16L1 BRAP GNB1 ADIPOR2 ZNF189 TLCD4 SLC7A11 TMEM126A PCGF2 TMEM200B DDA1 YOD1 ZNF264 DSN1 CFAP20 ZNF12 ID1 GTPBP10 MAGT1 GNS CENPO TOP2A STX11 IL27RA CCND1 NHP2 NUCKS1 RBMX2 MSH6 FBXO5 KHDC1L NT5C GAL ST20-MTHFS CRLF3 COMMD7 CHD6 R3HDM4 ZSCAN32 RAD21 ZZZ3 SLC25A11 FAM217B PTPN3 MSX1 SETX GLMP C6orf47 RAB25 AMOTL2 GRPEL1 SH3BP5L CCT6A E2F1 DUSP23 SFPQ CDKN1A HMMR MBTPS2 PPP2R5D ZNF691 ANP32B CHLSN KBTBD7 LSM10 CASP2 RBM15B KCNJ11 SLC35F6 FAM174A ZNF57 RHOV RAB9A PRNP GAREM2 FUNDC1 SUDS3 JUND ANKRD33B CHST7 YARS1 RMDN1 BAG4 IFT56 ZBTB18 SAMD8 CAND1 SERTAD3 RPAP2 STBD1 AARS1 CITED1 NXPH4 BTBD6 ZBTB39 ERVMER34-1 ARPC5L LRR1 CCDC34 USP37 LRIF1 MEPCE CPEB4 DENND6A BORA CERS6 ASNS ZNF572 C5orf22 DFFA CBX6 PLA2G12A EVPL IL1R1 SYNM TMBIM1 TMEM43 UBXN2B SOX9 EMC7 OAZ2 PSMA2 MALT1 ZCCHC17 EEFSEC MAPKAPK3 GPX1 PLAU METRN CNOT6L ATP1B1 MRPL11 SCAMP2 THAP9 PIGH CHAC2 AP3S2 KLF10 ZNF469 MEST PPP1R14B SAMD5 MIEF2 COLGALT1 NICN1 FAM25A BTBD2 TNPO1 GLRX5 PSIP1 NKAPD1 CENPM PPP4R3B KRT80 SERINC3 TPGS1 IDI1 VCF1 ZNF561
Column: elife-30433-supp3.doc-0-Gene_Name
Caption: absence of LAST downregulated expression of 667 genes (log2 (fold change) below - 0.58) (**Supplementary file 3**)  LAST knockdown mRNA sequencing dataset (downregulation)

Paper: PMC5739540
